Gene lists read by software from the paper's tables and supplementary files (Rummagene). Names were converted to human gene symbols, whatever the organism studied; row order is not kept.

Genes (5): C2, C3, C4A, C5, PLEKHM1
Column: bjgpopen-9-0084.nxml-Table_1-Utilisation

Genes (8): ATP5PF, F10, F2, F3, F5, F7, F8, F9
Column: bjgpopen-9-0084.nxml-Table_4-When_you_visit_this_facility_do_health_professionals_usually

Paper: PMC12138020
